Paper: PMC2824725
Gene lists read by software from the paper's tables and supplementary files (Rummagene). Names were converted to human gene symbols, whatever the organism studied; row order is not kept.

Column: 1471-2164-11-65.nxml--Gene_Name
Caption: Palo Alto, USA; (http://www.PremierBiosoft.com) and purchased from Invitrogen. Primer sequences are listed in Table **4**  Sequences of primers used for the validation of microarray data by RT-PCRRPL41LOXL2ANGPTL4PFKFB4BNIP3GAPDHCA9MALOLFM4ID2DSG4KRT1MMP1
Genes (13): CA9, LOXL2, ID2, GAPDH, ANGPTL4, KRT1, OLFM4, PFKFB4, DSG4, RPL41, MAL, BNIP3, MMP1

Column: 1471-2164-11-65-S1.XLS-alle_ab_2fold-Unnamed_6; 1471-2164-11-65-S1.XLS-all_2fold_sorted-Unnamed_6
Caption: SAM analysis of normalised microarray fluorescence intensities for all treatments revealed **1**  Additional file 1Table contains all significantly altered expressed genes and fold changes for all treatments  Click here for file
Genes (729): U2AF1, HILPDA, ADH6, CBLN4, NLRC5, SYT11, RIPK3, ST3GAL6, OR4N4, MIF, HLA-DQA2, MYOM3, SLC15A2, NAV2, CSMD1, ITGB3, AKR1B10, SLC4A10, PTPRB, TMEM45A, ABO, SLC30A5, USP29, GLI2, OR11G2, CDKN2D, FYN, STXBP4, PAM, ALDOA, FABP3, CCR8, SERPINA10, AGTPBP1, SOX9, DCAF4L2, ACVRL1, ANGPTL4, TGM2, IL1R1, SYNPO, GPR65, AP1AR, ANTXR1, CLCA2, BMP5, DHFR, SVOP, KLK11, APOE, ANKRD26, HOXB3, RET, PFKFB3, NLRP7, ALG14, PLLP, SAMD4A, DNAJC14, CA4, ANPEP, SOX2, DLGAP2, PGK1, P2RY12, PGM5, ZNF69, PRSS33, BCAP29, CD93, LDLR, MT1B, SLCO4A1, FAM107A, ID2, ENKUR, ZNF438, IL1RAP, TMEM87B, CLMN, ITIH5, RBMS3, PDK1, AMIGO2, BMPER, IL20RA, GXYLT1, COP1, VLDLR, C2, OLFM1, TTLL7, QSOX1, SCGB1C1, HERC5, BCL2L15, PAEP, SCARB1, STEAP1, PNCK, EXTL2, DCN, PTPRJ, SACK1A, CARF, CRYBG2, ZBTB18, CRB1, SLC2A2, SLC17A3, SLA2, BANF2, PLPP2, IL7, EAF1, NRG1, WDR54, WDR64, BPIFB4, RFXAP, USP30, KCNG3, ELAPOR1, SPDYE1, DES, XCL2, APOF, CD48, ANKRD37, SEPSECS, EDNRA, BTBD9, KLHDC1, DNAJC27, OSBP2, MT1X, FAM162A, BTN3A3, TENT5C, GNGT1, CCND2, UBASH3B, RASGRP1, KDM3A, IL36RN, SULT2A1, C20orf96, PLGLB2, ROR1, ENC1, MCM9, RHOH, SPATA16, PCK2, OASL, LAMA3, PRND, DNAJC10, POGLUT1, PLOD2, SEC14L2, ABCB9, HGF, CNN1, MICAL3, VPS53, PSEN2, ALDH1A1, NIPSNAP3B, PPP1R3C, GFAP, TSPAN7, SLC60A1, MT1E, CCL5, ROPN1L, CLXN, ZAP70, WNT2, CIMAP1C, OR10A2, LAMP3, SPAST, WDR49, MT1A, SOS1, BRSK2, CD247, SLC7A2, CRY2, HBB, AKR1C1, MEST, SLC16A12, ABCB10, MKKS, CPXCR1, GABRG2, KCNA3, MCAM, SIRPD, ANKRD22, COMP, AARS1, SPINK5, RLN2, BICD1, ZBTB41, MCTP2, ALDOC, FN1, TEX14, TNFRSF13B, ECE2, POPDC3, MRO, CHRNG, CSF3, XKR5, LGALSL, MT2A, SOX5, KCNQ1, EDNRB, NDST1, IDO2, LGALS2, RABL6, ALDH3A1, GPX7, C1QL3, ASCL2, CACHD1, ACSS1, ISX, USP2, NDRG1, MYH7B, TPI1, MT3, KRTAP12-2, ADAM23, GSE1, PRUNE2, CDH8, ZNF697, FGF1, ISCU, NOCT, B3GNT6, CNTN3, MGAT4A, INSM1, IL4, SLC6A4, GBX2, COL5A1, ENO2, STEAP2, GGT5, DLX2, ANKFN1, DIPK2B, DOCK5, ASB2, RFX4, FGF11, NXNL2, HVCN1, FGD6, PTGS2, SLCO1B1, PGAM1, THBS1, GALNT4, SYDE1, KRT4, OXCT2, CLCA1, HSPA9, LIX1L, ISYNA1, G6PC1, TRAM1L1, DNAJC24, CCDC181, DAPK1, TAGAP, CCDC28B, LARP1B, ORMDL1, RGS9, ABHD2, ST3GAL1, CNNM2, DRD1, SPAG4, P4HA1, SIGLEC7, ALLC, KRTAP15-1, MBTPS2, TSC22D2, ARID5B, ZNF625, PIK3R3, SOCS5, MMP1, RPH3AL, OLFM4, FUT4, MDM2, WNT6, IGF1, TRDMT1, SNAI3, DYNC1I1, PKD2L2, GPI, CYP3A7, OARD1, TPM4, DNAH14, PDLIM5, ENO1, SORCS3, ST3GAL5, ATP1B1, USP6NL, MNT, CA10, SLC25A52, XPOT, BEX4, MNMIP1, AIPL1, ITGBL1, EDN2, NAV3, LGALS1, GPSM2, PTPN23, DEUP1, MCOLN3, PTPN20, HPGD, GKN1, LCP2, KCNJ13, LRRC28, EXD2, SAP30, RAB20, MT1G, PRKAR2A, MXD1, TAF9B, ZNF114, MCHR1, FCRLA, ATP10B, ITGA5, RCBTB2, FARP1, EIF2A, CELA3B, HMCN1, C20orf141, CDH23, WHRN, TMEM87A, PIANP, SLC6A8, GALNT18, FER, ABHD6, TMEM125, BAZ2B, DLC1, STOM, ID1, CYTH3, FILIP1, CYP24A1, LDLRAD1, OR10R2, KERA, GBE1, FAM193A, DPH5, ZBTB21, PTPRT, CMTM2, FRMPD2, RP1L1, CDH22, BCORL1, DMRT2, PIK3R1, MSX2, NRG2, FAM184A, NIPAL2, PITPNM2, SHF, ESCO2, SOX6, JUN, CAMTA1, COQ9, KCTD11, ABI3, XCL1, ARPP21, MYH11, TMC6, ZNF552, MYO1D, SLC22A8, DYNLT2, AP5M1, HLA-DQA1, ZDHHC2, TMEM92, CALN1, STOX1, ATP4B, RBMX, SMAD3, DDIT4, MRE11, STC1, FOLR3, MRRF, QKI, ACSL6, CMYA5, ARHGEF25, DNASE1L2, NODAL, DUSP10, PDE7A, ATF4, UGT2B11, GPR137B, CACNG5, ZNF225, ALOX5AP, CFAP300, SPIC, HS6ST3, VCF2, IARS1, SULT1A3, LARP6, EPHA8, PCYT1B, ARSD, BAMBI, RRM2B, DBT, NRCAM, WARS1, KRT1, IVNS1ABP, LIX1, GAPDH, PLPBP, ROPN1, ATP8B3, PARP4, PPFIA4, DEFB127, CYP4B1, SERPING1, SALL2, RALGPS1, A2M, EGLN1, SLC30A6, EVI2A, CCN5, EDARADD, CDH2, SPINK13, HORMAD1, EPM2A, CEACAM20, PAGE1, SLC3A1, KATNAL2, ARHGEF26, XAGE2, DDX50, BEND4, GRM5, CEP128, GDF15, RNF122, SLC44A3, CLC, DENND5A, HK2, HLA-DPA1, BNIP3, LYLDT1, GALR2, TAS1R1, ARHGAP29, MMP27, PELO, S100A10, ELL2, F3, DIO3, RBBP9, CHURC1, PITPNM3, AOAH, KIF16B, TMEM50B, LRRC15, DCSTAMP, TNFRSF11B, SMYD1, TSPAN33, NTRK3, STC2, CHST6, TRIB3, CST6, CCDC183, CPA4, CYP3A43, AQP3, TSPAN6, WDR72, UTS2, PFKFB1, CARTPT, TJP3, E2F5, PCMTD2, CCR7, TMC1, ABL1, TRHR, SAXO4, OTP, DIAPH3, VIM, DNAJC18, SCD, CCL25, TMCO4, SPOCD1, SAMHD1, YEATS2, ZNF467, PXYLP1, SNX19, PPME1, HOXC8, ELAPOR2, NPL, PAX2, DNAH5, MOSPD2, TCF19, CA9, GPR146, SPRY1, LOX, PCDHB9, TUT1, CFAP45, RNF112, CUBN, TRIM65, GYPB, TPCN2, EYA3, RXRG, TMEM37, KCNJ10, MELTF, KLF5, IQGAP2, SH3BP5, DYSF, ZFP3, ENOX2, DPYSL2, MDGA1, ZNF471, CYP4X1, C22orf23, PDE4DIP, WT1, ERMAP, KIT, CLEC3A, HTR4, PTPRC, ISOC2, FAM20B, BHLHE40, SLC17A2, CORIN, LTF, IER3IP1, AQP1, HLA-DMB, FARP2, BNIP3L, SEC11C, LRP8, PLEKHF2, PROS1, PTPRZ1, CER1, ERGIC1, RDH12, C8orf58, ARHGAP20, GPR158, TCP11, ERO1A, EME2, SCN4B, KCNAB1, NMRK2, FAM153A, KCNK17, SIX4, PLXDC1, KCNG1, ELMOD2, HS3ST2, ADCY9, CDK19, CD33, UTP14A, WWOX, LDHA, SLC9A2, DNMT3L, MERTK, ESR1, SYNJ2, CCR1, PIP5K1A, LOXL2, MUC17, PLK2, SPP1, F2, CTAG1A, PFKP, F2RL3, MCOLN2, SERPINE1, NCBP3, B3GNT4, SELENBP1, TMEM140, MAL, HPRT1, NAA16, BCL2L14, CCSAP, TUBAL3, APBB1IP, ANKMY1, PCDHB12, LIPG, DSG4, TXLNB, DPT, SNX20, SPATA7, KATNIP, TLR9, VASH1, EGLN3, SLC8A2, SEC24A, RIMS1, PAX6, AP1S2, SLC2A3, SLC2A1, LDHC, STXBP6, MPIG6B, TRDN, PELI2, MYO3A, CAMK1G, AR, POFUT4, OTOP2, CSGALNACT1, TRPS1, HNMT, PFKFB4, EMC1, LRRN3, ETV7, KCNH8, SLC2A14, RPH3A, CATSPER3, NFYC, GPR85, TMEM71, BCL2L10, HOOK1, MBD1, IL2, DIRAS3, TFPI2, APOA1, FNDC3B, MARS2, EGF, VCX3A, FOXO4, AGT
